Gene lists read by software from the paper's tables and supplementary files (Rummagene). Names were converted to human gene symbols, whatever the organism studied; row order is not kept.

Genes (7): ETV1 ETV4 ERG FOXA1 IDH1 FLI1 SPOP
Column: ijms-22-02227.nxml--MolecularSubtypes
Caption: the molecular role of the selected lncRNAs, a co-expression network was built up. In **Table 6**  Co-expressed lncRNAs and genesGRPRALOX15SEPTIN9ERGKCNH8CDH7CACNA1DLAMC2TTC7BMCOLN3KIF16BFZD8OGDHLDACT2CPNE2ANKRD6EML6ABCC8NKAIN1ADPGKHDAC1KCNS3CD8B2HLA-DMBITPR3

Genes (25): GRPR EML6 ITPR3 ABCC8 KIF16B NKAIN1 LAMC2 DACT2 ADPGK ERG HDAC1 ALOX15 KCNH8 MCOLN3 ANKRD6 CACNA1D CD8B2 TTC7B OGDHL SEPTIN9 CDH7 FZD8 CPNE2 HLA-DMB KCNS3
Column: ijms-22-02227.nxml--Gene

Paper: PMC7926489
